Source: Rummagene, which extracts columns of genes from supplementary tables. Genes are given as human symbols even where the study used another organism, and not in the table's order.

Genes (7): CCL2, SERPINE1, CCN2, TIMP1, IL6, TIMP2, FN1
Column: 12079_2009_Article_83.nxml--Genes
Caption: CA, USA, and the purity was determined from the A260/A280 ratio (at or above **1**)  Primer sequences used in qRT-PCR to assess mRNA levels of respective genesCTGFFNCollagen ICollagen IIIPAI-1TIMP1TIMP2TNF-αMCP-1IL-6IL-8TGF-β118s

Paper: PMC2821474
